Paper: PMC12391355
Gene lists read by software from the paper's tables and supplementary files (Rummagene). Names were converted to human gene symbols, whatever the organism studied; row order is not kept.

Column: 41413_2025_450_MOESM1_ESM.pdf-4-Nearest_gene
Genes (6): WNT2B, CFH, CD109, DNM3, PKDCC, KLHL42
